Paper: PMC8980842
Gene lists read by software from the paper's tables and supplementary files (Rummagene). Names were converted to human gene symbols, whatever the organism studied; row order is not kept.

Column: JEM_20211366_TableS3.docx-0-miR-374_targets
Caption: these predicted targets are known to play prominent roles in the pathogenesis of IBD (**Table S3**)  shows a description of targets of miR-374a-5p  Click here for additional data file
Genes (11): CCL18 IL1A IL6 KCNT2 KLF6 NFKBIZ OSM PDE4B PTGER4 TNFAIP3 ZFP36
